Gene lists read by software from the paper's tables and supplementary files (Rummagene). Names were converted to human gene symbols, whatever the organism studied; row order is not kept.

Genes (11): PTEN STK11 CDH1 APC CHEK2 ATM BRCA2 TP53 BRCA1 MSH6 MSH2
Column: CAM4-12-21219-s004.xls-Supplementary_Table_5-Supplementary_Table_5_Summary_of_23_variants_associated_with_increased_risk_for_lung_cancer
Caption: p values <0.05 and ORs varying from 7.322 to infinity (Table 4 and Table **S5**)  Table S5  Click here for additional data file

Paper: PMC10726856
